Paper: PMC12917211
Source: Rummagene, which extracts columns of genes from supplementary tables. Genes are given as human symbols even where the study used another organism, and not in the table's order.

Column: Table1.xlsx-Table_S13-Table_S13_Gene-level_perturbation_statistics_from_the_virtual_KLF5_knockout_model_in_malignant_ductal_cells
Genes (1585): RPS8, NOTCH3, SPARC, OSTN, PTPN22, BMP2, SOD2, PRR16, CACHD1, PIP5K1B, KRT86, DGKB, SESN3, ATP1B3, GUCY1A2, RPS14, EYA2, SULT2B1, MPP7, EPHB2, SLA, HSD17B2, GPR132, ZNF714, MS4A6A, TRHDE, MYH14, RPS21, PLAUR, PXDNL, MYLK, INSR, ADAMTS5, PADI1, GMDS, DTNA, KCND3, ANK2, BMP2K, TGFBR1, MT1M, PCDH7, SLURP2, SPRY1, ECT2, SLC25A21, TMEM45A, PCLAF, MUC16, LYPD2, ATP13A4, RGS20, POLE2, GAB3, RAPGEF1, UTY, FGF13, CTSK, MYRIP, SOX5, CA12, ARHGAP25, SERPINE1, KCNB1, CELF2, BRCA1, PLXND1, DUSP10, PIEZO2, C6, MVB12B, ALDH1A3, PLCXD1, LIPC, MEIS1, BLNK, TMEM233, CNTN4, SERPINB3, ZEB2, RPS18, PCOLCE2, WDHD1, ADGRL4, PNPLA3, GPR137C, LAMA2, FYN, SLC9A4, WDR49, OXR1, FGD5, EEIG1, NCMAP, NTN1, CXCL1, RPL9, MMP16, P3H2, SLC1A4, LRRN1, PAPPA, HMGCS1, CIT, GSTCD, S100A2, LAMA3, CTNNA3, LAMA4, KCNT2, RGS7, DLGAP1, ACSL4, DCN, ASPM, SPON1, NRP1, CACNB2, CTTNBP2, SFTA2, NRXN3, APOL1, IFIT3, GRIP1, IGFBP7, FGF14, COL5A1, RESF1, S100A8, ZBTB46, PLOD2, SDC4, NR5A2, NR6A1, NCKAP5, SMAP2, CDH1, PAG1, DEPDC1B, TRIM5, XYLT1, DHRS9, DNAJC6, GUCY1A1, ELAPOR2, ENKUR, PPP4R4, KCNJ15, FERMT1, IFI30, PLXNC1, SHROOM4, CEMIP, ANKRD33B, PARM1, ZBTB16, EZR, SLC2A9, TOP2A, RPL29, TMC4, AQP1, SLC11A1, EDA, WEE1, HSPA5, CD83, GAPDH, SLC9A1, PPP1R3C, DCLK2, PGC, RGS1, NIBAN1, CCDC60, PTCHD4, TNFAIP3, AEBP1, CA8, COX7C, CACNA1C, NAV3, TOX2, LRAT, RPL11, SCIN, CALD1, SGPP2, KYAT1, LRATD1, CNTN1, ADAMTS1, IGSF11, SMOC1, PPM1H, STIL, GRIN2A, RCAN2, LDB2, DOCK4, BANK1, RPL34, IFNAR2, MSRB3, CSF2RA, ADGRB3, SERPING1, NME2, SLC4A8, ANGPT1, USP9Y, MLLT3, HBEGF, STK17B, NFKB1, ITGA5, MSR1, C1QA, PGGHG, ZSWIM5, MPPED2, TNFRSF1B, UBASH3B, HEPH, CDON, BCL2, ANGPTL4, PMP22, LAMC2, CNKSR3, DYNC1I1, HS3ST5, RARRES1, SCD5, CRIP1, ANXA3, ADGRF1, MYRFL, RNF180, LHFPL6, ST8SIA4, EML6, RRM2, PRSS2, FIGN, RGS5, TMSB4X, SPP1, SORBS1, IL20RB, ANXA10, IPCEF1, SLC7A11, CENPF, TMEM163, HSPH1, PRLR, SEMA7A, APBA1, MXD1, CAMK1D, CRP, SULF1, KRT17, HPS5, TXK, ANKFN1, IL1R2, ZNF519, CEACAM5, MIF, RAB11FIP1, IRAG2, ITIH5, PLAAT4, SLIT2, ABO, MYEOV, ARHGAP15, KIF4A, CLIC5, CORIN, DCBLD2, HOXD3, DZIP1L, ANKDD1B, VEGFC, CLU, MAP2, NHSL2, RPS3A, PYGB, GATA6, HLA-DQA1, AGR3, APOE, COL6A3, MMP13, UNC5B, PODXL, CXCL3, MT-ND4L, COL24A1, DSG3, DDX60L, COTL1, FLNB, EEF1B2, TNFRSF19, RALYL, GRIK1, EGF, GINS1, ELMO1, ARNT2, FYB1, TMCC3, SLCO3A1, PPP2R2B, VWDE, COL5A2, S100A4, RAB31, DMGDH, SPARCL1, TCF4, CADPS, PRKG1, TRIM36, SHISA6, SRGAP3, GFOD1, LRRC8C, ARHGEF38, RPS20, SCN9A, FDFT1, KRT16, SFMBT2, BUB1B, RPL27, RPL10A, CHST9, FER1L6, CHODL, LSAMP, ATP10B, CXCL5, GCNT1, FN1, TLL1, BCR, CD247, EDN1, IL1RAPL1, RGCC, ZNF431, GASK1B, RPS29, TOGARAM2, NCEH1, KCNMB2, PRDM1, GPR160, RPL19, GJC1, SH3TC2, ZNF704, UNC5C, RPL10, RNF128, MERTK, COL13A1, TSPAN18, ABCA9, CRACD, FHOD3, GNB4, ENTREP1, HSPG2, EHF, RPS12, COLGALT2, KCNH8, FANCA, ENPP1, PDLIM3, ITGAX, EPHA4, LBP, IRF8, PHLDB2, ANO2, INHBB, PGCKA1, NCAPG2, ADGRL3, DZIP1, PCLO, COL22A1, POU6F2, RPL18, PLPP3, FAM110B, FRMD4A, PRC1, FUT9, UPP1, ZNF366, HECW2, MS4A7, PDE1C, SLC25A48, PRSS12, ACOT7, SCN7A, ANKS1B, PPP1R14C, MS4A4E, CWC27, NEGR1, SLC44A5, GCH1, LMNB1, PPP1R1C, MYOM1, DUOXA2, PRAG1, HLA-DPA1, RAB3B, TACC1, ZNF385D, KRT23, CYRIA, TTLL7, MOGAT1, SASH1, SPATA17, STAT4, RPS2, VTCN1, CPED1, CLMB, ADAMTS14, MCAM, KHDRBS3, THBS1, FAM135A, FA2H, AKAP12, DIO2, DACH1, TP63, MUC3A, PROM1, MME, KYNU, SRGN, BCL11B, IL33, LMO7, PDGFB, ST3GAL6, KCNE4, CHCHD10, PGBD5, KCNIP1, CFAP54, DIAPH3, BLM, MTCL1, ARHGAP11B, ARMC3, FREM2, CYP2C19, SLC22A3, PLCE1, APBA2, TPX2, SORCS2, PDE7B, ATAD2, DCLK1, FOXP2, TPM1, COL1A1, AMACR, ABI3BP, TMPRSS4, ARL15, LRRC49, IL1RAPL2, CAPN13, COL4A2, ENG, VIL1, RSAD2, RXFP1, SKAP1, CADM1, SLC38A4, CROT, AKR1C1, HERC5, NPR3, ADAM19, INSC, NMU, KLHL6, CEP128, CNTN3, IGFBP6, PREX2, SPRY4, GULP1, CPM, SLC9A2, GREM1, KIF11, CHRM3, AKR1C2, MMS22L, SLC20A1, FMNL3, PIGR, GRIK2, FGF2, RTKN2, MYO1E, F5, TUSC3, KIF15, ACSM1, HIVEP3, GAP43, DOCK3, SEMA5A, ITGAE, ZNF385B, ANO1, GABRB3, S100A6, MCTP1, ARL14, KCNS3, GNG2, ANKRD44, LRP1B, POF1B, NCALD, ROBO1, RPLP0, CFAP221, ADCY5, FHIP1A, ANKRD36C, KLF5, S100A9, STC1, THSD7A, SYTL3, HMGA2, SEMA3E, TFCP2L1, FLRT2, CD36, GPR155, SLC16A10, RAPGEFL1, GNA14, BIRC3, POSTN, SMPD3, PMAIP1, CLMP, PHACTR3, RCSD1, MARK1, TGFBR3, PLCB4, MT2A, DSCAML1, PRRG1, ERG, PDE10A, DOK6, KIAA1549L, NOX4, COL14A1, C6orf132, IKZF1, ADGRL2, DNA2, MYO5B, CLIC6, LIMA1, ABTB2, CLDN16, PCDH9, SLC2A1, ONECUT2, ITGB8, SUSD4, KNTC1, MT1A, RNF144A, PDGFRA, PDK4, F3, TFF3, AR, NNMT, SNX10, PRR11, FBLN5, FAR2, RPL7A, CD34, CYP2C9, FRMD3, ZNF804A, RPL6, MGAT5, RPL21, REEP1, XKR9, SACK1A, KALRN, EDNRA, IQGAP2, COL17A1, DAB1, MAP2K6, KCNMA1, PRICKLE1, DPY19L1, ZNF83, PKHD1, TUFT1, RFTN1, DNAJB13, RPS16, IL12RB1, KAZN, TAFA1, RPS5, NMNAT3, GPRIN3, LIPH, NALCN, MYO1F, NRCAM, PBX4, PDE1A, ATP10A, TMEM45B, AFF3, CAPN8, AKAP6, MLIP, ARHGEF4, RPL23, NCKAP1L, GCLC, CYYR1, HLA-DPB1, PKD1L1, RPS19, SLC5A4, GLI2, PTPN20, CDYL2, RFLNA, SPC25, SPINK1, F13A1, THBS2, SLIT3, HILPDA, RGS17, CEACAM6, RUNX1T1, ACSM3, LURAP1L, GRAMD1B, A2M, MT1X, HNF1B, MCOLN2, STS, PLXDC2, NPAS3, FTH1, APBB1IP, RPL36A, NFKBIA, PIK3R3, CYP2C18, MDM2, TSHZ3, ATP8B4, LRIG1, SGMS2, DLG2, JDP2, SCTR, IL1RN, CTSE, KDR, CD24, NRG3, TCN1, RPS24, IQGAP3, GRK5, NDC80, NAV1, PTPRC, RIGI, CHST11, PRICKLE2, OLR1, BTF3, HK2, PDGFD, RASGRP3, ARHGEF6, COL15A1, OLFM4, STEAP1B, GALNT5, SEMA6A, RYR2, MYO3B, IQSEC1, RUBCNL, COL4A6, FAU, TIMP3, MND1, AGMO, BMPR1B, KCNE3, PTGS2, PRKD1, PECAM1, FAP, SLC8A1, UGDH, GEM, PAQR5, DOCK10, OCLN, ABCA6, ARHGAP6, CYP3A5, F8, KCNQ3, KIF3C, TM4SF4, TGFB2, IFFO2, RBFOX1, IKZF3, RPS4X, CDH13, RETREG1, TLR2, HLA-A, CRISPLD2, PPARGC1A, FILIP1, PLVAP, STXBP6, CENPP, KIRREL1, AUTS2, CD163, RPL30, FBXO32, CHRNA7, PIK3R5, LRRC4C, DCDC1, SETBP1, BICC1, RPL18A, HECW1, JAM3, MGLL, SIPA1L2, MUC5B, CD74, SLC1A3, DENND2A, RPS26, MELK, BACH2, ENTPD1, ERO1B, TNIP1, ENOX1, PDE3B, HMCN1, TNFAIP8, ITGBL1, FTL, BPGM, HLA-C, ADAMTS6, PALMD, CCDC18, BDNF, ANGPT2, EDNRB, HJURP, ELOVL7, CCDC148, SLC35F3, DOCK8, UPK1B, JPH2, PALM2AKAP2, PLPP4, LOX, GPX2, SEMA3A, CLDN4, ERBB4, RPL37, SYNPO2, LAMB3, GPNMB, NPNT, CD55, BACE2, RNF43, RPS7, CDH3, FGF12, COBL, PKIA, ARHGAP20, PRKCB, HCLS1, PDE8B, MYO7B, NPC2, RIMS2, COL18A1, PREX1, SOX6, WIPF3, PPM1L, KCNK5, GK, RAB7B, SLPI, HSD11B2, FANCI, EFNB2, HPGD, ETV5, ATP8A1, COL12A1, MT1E, SAMD5, HLA-DRB1, ADAM22, WNK2, LENG8, JUN, DPP10, CPE, UST, CARD11, TOX3, MACC1, SIDT1, ZNF521, NOS1AP, ANKRD22, CDH2, MKI67, C12orf75, PRKCQ, KITLG, NKD1, DUSP5, PIK3C2G, RNASET2, TNIK, INHBA, ENTREP2, KIF14, PLPP1, HMMR, CENPI, FLT1, SYN3, SMOC2, MMP28, CA3, CCN2, BMERB1, CRPPA, DAPK2, ZPLD1, SEMA3B, GREB1L, RHOJ, NR3C2, TAFA2, RAPGEF5, MNMIP1, CNGA1, PACRG, TNFRSF21, KCTD16, MGAT1, DEPTOR, CLDN1, CDHR2, FGF7, MAGI2, CCDC3, SLC18A2, GPRC5A, PLXDC1, PLAAT3, ZNF331, SAMHD1, GRID1, SLC6A20, MTCP1, TRIM31, SPTSSA, CORO2A, LEMD1, MMP7, DAPK1, RPL26, COL3A1, MUC5AC, KLHL13, MAP1B, SLCO2B1, LOXL2, ROBO2, LAPTM5, FRAS1, MFGE8, ADTRP, MYO3A, TFF1, SLC26A9, TAGLN, CAMK4, KNL1, RALA, NEK10, ADAM12, RPL32, CLDN10, C1orf21, GCNT3, CAV1, RPL12, SGCD, ADAMTS17, CFAP20DC, NR1H4, MYBPC1, CDH6, RPL17, NMNAT2, LCP1, TCF7L1, CP, PTPRD, RANBP17, CENPE, DPYSL3, FRMD5, FLI1, ESRRG, COXFA4L3, SLCO2A1, CNTNAP2, PALD1, LYPD6B, CCDC102B, S100P, GHR, CYBB, ITGA9, DTL, RFTN2, ITPR1, CCL20, VGLL3, ITGA2, RASGRF2, PHACTR1, REG1A, GPC5, LIMCH1, NRG1, RARB, G0S2, PRKAR2B, STK33, INPP5D, HNF4G, SHANK3, RPL23A, EZH2, KANK4, CPNE5, CLIC2, SYNE1, E2F7, CCSER1, KRT6A, SH2D3C, CD96, PPP1R16B, FOSL1, CLSPN, WDR72, WFDC2, PRSS23, RFX8, DENND2C, RPL3, ITGA11, SNAP25, AFF2, RPLP1, LPIN2, ABCA13, CDH11, DOCK2, SLC7A7, COL1A2, DAPP1, RNF150, UGT2B7, ROR2, NEDD9, FAT1, RPL39, CYP7B1, ADAMTSL2, EPHA3, COL8A1, GPC4, SLC6A14, CYTIP, ARHGAP11A, LRRIQ1, PLLP, TOX, ITGA8, NEB, CCBE1, APOLD1, EPB41L3, RAB27B, ERO1A, RPLP2, ANLN, KLHL4, MUC17, LGR4, PDE9A, TMEM178B, SP140, NCAPG, CYP27A1, CADM2, GRB10, RPL13, SLC24A2, RP1, TFF2, RBPJ, DSTN, TFEC, CSMD2, CLEC7A, RTN1, ZGRF1, CALCRL, ABHD17C, KIF20B, SLC4A7, MUCL3, IGSF9B, EVL, SLC28A3, GAN, NCAM2, LYZ, DLGAP5, CENPK, NPSR1, SORBS2, GPC6, WDFY4, CCDC170, GRAMD2B, CPNE4, DPP4, HS2ST1, NTNG1, LEF1, NOTCH4, SYTL5, LDLRAD4, PRRX1, KIF18A, HEG1, SYT1, RPS28, TRAF1, ROR1, BTNL9, PLA2G4C, GPRC5B, FRMD6, H2AC6, RPS17, ASPN, KCNN3, CC2D2B, LY6D, STOX2, EDIL3, ARHGAP18, NOVA2, SLC9B2, RASSF6, DCDC2, EPB41L2, LGALS1, CSMD1, DEFB1, RPS15, H1-2, RPL13A, EPHA2, MEIS2, DYSF, FOSB, CSGALNACT1, NFATC2, RPS23, ADGRA2, TPRG1, PPFIA2, H2BC18, EGLN3, KCNQ1, FLVCR2, RIMS1, NDRG1, HS3ST1, ZDHHC14, CALN1, CLDN18, ELAPOR1, TSPAN8, PPARG, PTPRB, PLAT, CA2, ABCB11, MMP1, NALF1, MID1, AOAH, CD86, STK32B, SLC38A11, TBXAS1, PTGIS, MGAT4A, PIK3AP1, VWF, LEPR, MGP, PROX1, EBF1, CD53, RERG, ANTXR1, PAK4, NT5DC3, NRG2, CCDC85A, SLC6A6, COL4A5, SULT1B1, PTPRR, COLEC12, NETO2, RACK1, MCF2L, MROH7, KLRD1, BRCA2, PSTPIP2, COL4A4, PAK3, POU2F3, PLEKHG1, ABCG1, TRPM3, SDK1, PTAFR, CXCL8, LANCL3, BCAS1, EFCAB11, HELLS, TMEM255B, DDR2, ADCY2, C8orf34, MMP11, ANXA1, TGFB1, TNC, MUC6, RPS27, SLC7A2, FUT8, ZNF365, RHOH, PELI2, IRAG1, ST6GALNAC5, HDAC9, KCNMB4, POLQ, PCDH17, RPS6, AIG1, RASGEF1B, ST3GAL1, ADGRG2, RPS27A, LIF, RPL7, LMCD1, RPL24, ABTB3, HLA-DRA, SEMA6D, NXN, SQLE, INPP4B, CACNA1D, UACA, RPS13, DLC1, LHFPL3, RIPOR2, CSF1R, ZFPM2, RFC3, SULT1E1, MAOB, COLEC10, PLCL1, SCEL, SUGCT, DYNC2H1, PLCB1, ADAMTS2, EMILIN2, DOK5, HLA-B, ACER2, RHBDL2, RPL41, PRTG, COL4A1, PRDM6, TRPC6, WNT7A, OSBPL6, PGM5, NREP, PID1, EPAS1, GALNT18, IFITM3, PLA2R1, IER3, GALNT14, RPL14, TNFRSF10B, SLC35F1, NUSAP1, CASR, MAPK10, OSBPL3, AGBL4, ISM1, AREG, CX3CL1, VSTM2L, MT-ND3, TIE1, PARPBP, NKAIN3, RNF144B, ST6GALNAC3, SERPINA3, ARHGEF26, MPDZ, SLC12A2, NACA, PHACTR2, STOM, THEMIS, ANKRD37, RNF220, ETS1, CDH26, PDE4B, LRMDA, EMCN, TRIM2, SPTSSB, SEMA3C, DMD, SLC39A8, ITGB6, BGN, SH3RF3, LUM, SUPT5H, GLUD1, SAMD3, TNFAIP2, VCAN, SLC25A25, ESR1, CD109, PEX5L, RPL28, DNAH5, SHROOM3, GDA, XDH, GSTP1, ABCB1, MELTF, EGFL7, B3GALT5, CEACAM1, CD93, TTN, MICAL2, TIAM1, SPNS2, SLC19A3, DUOX2, ADAMTS9, MYBL1, PDE3A, SLC1A1, CCDC141, RPL27A, WNT5A, SAMD4A, SDC2, FBN1, GABRP, TRABD2B, RPS15A, DOCK11, CAPN9, GAS7, DGKI, SNCAIP, HKDC1, RASEF, PRSS3, SPOCK1, TFRC, TENM3, CREB5, IL16, AGR2, RAI2, MRC1, ELN, SYNJ2, NUAK1, PLEKHS1, IL18R1, MAN1A1, CACNB4, VAV3, IQCJ-SCHIP1, ADAMTS12, KCND2, GPR176, CCL28, SLC60A1, NEURL1B, DIPK2B, MEF2C, FGD6, PCED1B, MB21D2, CXCL2, WNT5B, COL11A1, RPS25, HS3ST2, SQSTM1, SH3BP5, ZNF423, SYT16, GAS2L3, ME1, WWC1, DNAH11, ARHGAP42, SLC4A4, GOLM1, COL6A2, ATAD3C, RNF152, ANOS1, KRT5, RPL35A, SMAD3, SLC24A3, SLC2A3, ITGA4, VSIG1, C7, ISG15, SGIP1, ZC3HAV1, EREG, ATF3, SAMD4B, RAMP3, KCNQ5, PEBP4, SLC9A9, ONECUT3, PDZRN3, ERC2, IGFBP3, HHLA2, CTNND2, PTP4A1, TENM4, ASAP3, SEC14L1, IRAK2, PTPRN2, MAMDC2, GJA1, IGFBP5, LTBP1, TMTC1, ATP2B4, RPS3, CRMP1, ZNF208, RGL3, AHR, SLC15A1, BCAT1, S100A11, PCSK6, RAPGEF4, RASGRP1, BASP1, NEBL, ITGB3, TNFRSF11A, ALDH3A1, PIK3C2B, NLGN1, AMPD3, MALT1, NFATC1, H2AJ, DPP6, CACNA2D1, KCNJ16, DNER, RPL36, ITGA1, CHSY3, MYO1B, RUNX2, EML1, STK32A, MEI4, CAB39L, FXYD2, S100A14, FMO5, PRSS1, TIMP1, TENT5A, SPSB1, EPHA6, FBXL7, LYN, FAT3, ONECUT1, BEAN1, PLAC8, SAMSN1, ACOX1, KIF26B, SNX9, ZNF532, ZFPM1, CACNA1A, BOC, SAT1, AFAP1L1, NID1, PDGFRB, DDX60, NCOA7, POU5F1, NTM, KIF23, JAZF1, ANO5, SULT1C2, ICAM1, TESC, BRIP1, CFTR, PELI1, RPL8, B4GALNT3, CHI3L1, CTSB, SYNDIG1, RHPN2, ABCA1, LRRK2, PLCG2, PXDN, TMPRSS2, ADGRF5, SLC5A1, ADARB1, RHEX, LRRC8A, NFKBIZ, LCP2, ALDH1A2, CPA6, TGFBI, CEP55, SLC3A1, SERPINA1, RCAN1, KIAA0319, TSPAN5, TEK, EYS, RPL15, ABHD2, GIMAP8, ST18, BARX2, C1QB
